Paper: PMC8692905 (part 1 of 5)
Source: Rummagene, which extracts columns of genes from supplementary tables. Genes are given as human symbols even where the study used another organism, and not in the table's order.

Column: thnov12p0910s25.xlsx-all_marker-Unnamed_5; thnov12p0910s19.xlsx-Sheet1-Unnamed_11
Caption: Supplementary table 24  Click here for additional data file
Genes (7): SMC2 SMC1A TBXT QPCT TFPT PMP2 SMC3

Column: thnov12p0910s25.xlsx-all_marker-Unnamed_6
Caption: Supplementary table 24  Click here for additional data file
Genes (2139): STK40 TPI1 KRT18 CYBRD1 SORT1 HINT1 EIF4A3 SSPN SLCO2A1 SCUBE3 C5orf24 RAB13 MRC1 RPS18 ACTA2 PYGL KIRREL1 NUPR1 BIRC3 NR4A3 STAT5A CXCL16 CPSF6 ANKRD36C POMP PABPC3 H2AC19 HTRA3 BGN OSTC PLA2G7 ATP13A3 KLF9 SLC38A12 FBXO7 SERPINF1 AIMP1 BRD2 SEPTIN11 UBL5 ENO2 ADAP1 METTL26 CPE HCLS1 PPP1R15B H3-3B RAB31 ARHGAP18 MYL12A SMARCA1 CASP1 EGR3 MXRA7 OGFRL1 COX7C NFE2L2 PPP1R2 FTL CD55 C1QB RPLP0 PLN GNG2 TOP1 NUCLEOLIN COL6A1 B3GNT5 F3 CTSF HSPB1 ITM2B MANBAL ACLY GPR34 EVI5 TCEAL8 ADA2 ARHGEF17 CDC50A COX6C OGN EMP2 SOCS3 SGCB COL6A3 CNIH4 PRCP TOMM70 RGCC RPL27 NAA20 GLO1 RPS28 MCTP1 MAP4K4 GRAMD1A AAMDC XPC ARL8B CCL7 CNN1 MGST2 ZFP36L1 RPL37 NR1H3 ATP5MK SEC63 DTWD1 TEK CALM1 MINDY2 SSB HSP90AA1 IGFBP5 GUCY1A1 PLS3 MT1X EAPP GOLIM4 CSF1R NT5E LGALS1 STAB1 RPL6 FCN1 N4BP1 ECM2 BICC1 SMDT1 EMB FILIP1 RPS6 DYNLT3 TGM2 SH3PXD2B LITAF TLR2 DNAJC6 ID4 UBC DAB2 PHLDA1 TFRC PDXK TSPAN7 IGFBP3 IL1A DIXDC1 MYO5A JMJD6 PEAK1 COL4A2 MAP3K7CL RASIP1 NUCB2 CLEC7A NOTCH2 APOE SLC14A1 CMKLR1 SELENOW TMEM14A PCDH7 FRMD4B HAS1 TSC22D2 CCR7 HECA ELN ATRAID ADA ITGA8 TBX2 RPL22L1 TXNDC17 CD151 ZC3H12C APOBEC3G STEAP4 RPL35 CUL5 FCGR2A PRKCD ATP6V1F MPP1 CSRP1 DOCK2 UGDH MYLK CEP290 SYNCRIP PTPRM CPXM2 TRA2B WRN FERMT2 MYL6 COA3 CD6 XPA NDUFAF2 TNF RSU1 KGD4 HLA-DRA YPEL5 POLR3GL ITGA11 SENP6 MXRA8 CCL3 EID1 TYMP FCGBP BBX SDCBP DYNLT1 QKI SEPTIN10 TRABD2A SVEP1 SNRPD2 TLR4 IL4R PLEK REEP3 CCL20 ENDOD1 CYBA NUAK1 MRPL17 GNL3 DNAJA1 FCGR2C ETS1 CPM FLNC TRMT61A TMEM263 MPDZ AGFG1 IDH1 DNAJB1 ARF4 RBBP6 LGMN HPF1 ITGB2 FKBP14 BEX3 NFIA IFI16 USP53 EPB41 ERLEC1 CRLF1 DDX3X HNRNPAB ISG20 SF3B6 MYL12B BTG1 GM2A PKD2 UBXN4 RGS2 RNASE6 COXFA4 RB1CC1 SLC25A4 OXSR1 VCAM1 PHLDA2 AHI1 ECH1 SEMA4D TUT7 SKAP2 CRIM1 PIGK CMTM6 CCL4 SCAPER KCNK6 AKR1C3 CSRP2 C1QA CLEC14A RPS15 SYK ACSL4 GABARAPL2 SPCS1 JUND DDX39A RPS29 RASGRP3 EPB41L2 SIVA1 PURA RPL36 CDKN1A HSPB8 LRP1 MRPS6 NDUFC1 C1orf162 RDH10 KCNN4 SERPINB8 FGL2 LTBP2 SPRY1 TANC1 TXNL1 CYYR1 CRIP2 HLA-DMA NOTCH4 CYB5R4 LGALS3 PAK1IP1 IFI6 C3 LYVE1 ECHDC2 DAZAP2 ITK SRGN CTTN ERBIN AFDN INO80D MRPL34 MICOS13 FRY FSTL1 TPRA1 PPP1R14A RND3 YTHDF3 PARM1 LST1 LILRB5 DLC1 COL14A1 LDHB EVI2A EGFR TMEM109 ITGB1BP1 RRAS SRI DENND5A PDZD11 TNFAIP2 EFHD1 KANK1 LPAR6 PROCR PECAM1 S100A4 VSIR ITGAM RALBP1 HIPK2 LAMA2 ARPC1B TIMP1 FN1 ADI1 COX6A1 CYTIP DENND3 U2SURP MSN HLA-C PLAUR DOCK6 ARID4B BASP1 CCL5 RTL8A AUTS2 TBC1D5 EIF5 KDELR2 TINAGL1 DMD ANKRD35 FIS1 COMT CCL3L3 S100A11 ADH1A FBXO32 ZEB1 RPS20 IRAK2 SPOCK2 NOLC1 TMEM123 MARCHF1 SLC1A3 CNOT2 TMEM230 ATP6V1B2 STX8 ITGA4 C3AR1 MGST1 HSPA8 BRIX1 SEC62 BCAP31 DOCK9 PDGFRB ABI2 AOPEP SPRY2 BUB3 TMEM176B TAX1BP1 CLK1 FKBP3 ZFAND5 MIMS2 C11orf58 GPR137B FYN FAM120A KRT17 ACTR3 CD109 CD44 ACVRL1 HSD17B12 ZBED11 MT1E PEBP1 GPNMB SPART SPARCL1 ENTPD1 CEP170 DCP2 SGCE TSC22D3 ADAMTS9 JAG1 PPP1R15A UQCRQ PCGF5 PAM NDUFB6 DEGS1 ARLN IVNS1ABP SOX7 LUM SLC11A2 LACTB PTGS2 ASAH1 SNX10 FCGRT ROMO1 CHD1 MCF2L PDLIM5 TCEAL9 CCNL1 AQP1 FBXO21 HNRNPH3 HAND2 LPP RGS16 LAPTM4B BCL2A1 MYO9B SMS SH3D19 C12orf75 DKK3 SPHK1 BNIP3L SERPING1 CCT3 BCAP29 PILRA STX4 GLRX SMC4 OSBPL9 NCF4 IFITM2 DNAJC7 SLC20A1 GAP43 GMFG DCTN3 IKZF5 SMTN MSX1 CNOT6L CYSTM1 PTGER2 PTGIS FCGR3A PLAT UPP1 FILIP1L ANAPC16 PDCD10 NQO2 NTRK3 EIF5B RB1 FAM241A SNRPF CXCR4 CHML RPL18A KCNK17 ANXA5 SPG21 COL16A1 ITGA1 ATP6V1C1 MYH10 HSPD1 SNRK TMED10 ETV3 CSF3R SRSF7 HSPA9 C1S CNDP2 RGS1 RPS27 UQCC2 IRF8 NBL1 VPS29 SELPLG BZW2 GSDME LMAN1 DNAJC15 RNF144B RPL10 LAMTOR4 RSL1D1 ANKRD28 SP100 PPP1R12B CHMP1B COL3A1 ACTR10 COL5A2 KLF2 IL33 TMSB10 CKS2 RBFOX2 TCEAL1 MEGF6 TENT5A LIMS2 DAPK1 BSG LYN CAPG GK CNN3 SYTL3 SLC7A11 RBMX ELOB FMNL2 STK4 SAMHD1 ATF3 RIT1 IL10RA SKP1 SHTN1 USP9X MARCO EPB41L3 APLP2 MORF4L2 TCP1 PRPF38B CSGALNACT2 SHMT2 NOP16 TSTD1 BLOC1S2 MERTK CALU PTGES2 MPZL1 TMEM204 GRB2 LTBP3 BHLHE41 MGAT1 YAF2 FGR LAMB1 MYL9 NAV1 AXL NDUFAB1 SEPTIN8 LOX ZBTB4 MRTO4 DPY30 ARPC3 TMBIM6 PKIG ADH5 IL1RN RPL3 SPARC CDKN1B NIFK PTK2 ARHGAP29 ADAMTS4 YBX3 SUGCT PLAU HMOX1 F2R NHERF2 FRMD6 PDE7A PLD3 C5AR1 VCAN PCYOX1 SH3BGR BANP PTTG1IP IFI27 BACE2 SELENOP ARGLU1 ZNF706 COX5B HBEGF ALDH1A3 RASGEF1B LYZ ADAMTS1 VASN IPO11 RABAC1 THBS2 PGGT1B RCBTB2 TFPI MRC2 NBEAL1 DSTN MRTFB PDE5A EIF2S1 TBXAS1 ADGRL4 EXOSC8 ATP6V0A1 PCDH17 PREX2 MORF4L1 PPIC MAFG KAT6A GATA2 CSTB REXO2 MMP19 ADH1C ZFAND2A GSN TRIB1 ZMIZ1 DSE HCAR2 MMP9 MMRN1 DST COL18A1 PISD ACOD1 MRPS33 SNRPD1 PMP22 BIRC2 AIG1 ST3GAL1 STK17B RPS17 SNU13 SKA2 PNPLA8 FAM162A AHCYL1 IFI27L2 ATP2B1 APRT HIVEP2 DUSP1 TRAF1 FCAR LEPR ARHGEF9 RNASET2 PSMA3 FPR1 TIMP3 TTLL7 ACKR3 EFHD2 MAP3K8 TPRKB ATP5PF DCN NDUFA13 TSC22D1 IGFBP6 LAIR1 SNRPD3 PPP1R16B HSPB7 LSM7 MRPL32 DNAJC3 CASP8 TUBA4A PLXND1 BCAT1 RAI14 PRMT2 RARRES2 H2AZ1 SERF1A ANGPT1 HLA-DQB2 TYROBP MAF CBX7 IRAG1 C12orf57 CD8A ARL6IP5 KPNA2 ARFGAP3 DUSP4 DUSP23 MMRN2 TSHZ2 PDCD6IP DDX60L MPHOSPH10 LY96 TMEM258 LDHA SLC43A3 ZNF37A CSF1 TCIM UTRN GSTP1 GCH1 NPDC1 HNRNPC GTF2H5 SORL1 HSPA1B SLC36A4 ELOC SOD2 MYO1C RASSF4 COLEC12 CCN2 OGT MOB1A PPT1 DIO2 LHFPL6 TAGLN AREG RCN1 GAS7 PAPPA HAS2 FOLR2 ITGB1 ZEB2 TREM1 LMOD1 ITGAX MTSS1 PRG4 FERMT3 GNG11 MCL1 ABCA8 CDH5 CFAP36 CAPZA2 PI16 RPF2 CTSS POLG SLC38A1 RNF19A TPM1 GRN HSPA6 ATP5MG PTPN14 RRAGC AKR1C1 CFH ARHGAP26 GAS6 NBPF19 SORBS1 WDR47 PDCD4 LCK BMPR2 SLIRP NEDD9 APOD CCDC88C SLC43A2 RPL18 UBE2E3 ENG GPM6B MTDH C19orf53 TIE1 GGTA1 CLDN5 TMEM98 ACTG2 NFIL3 HSD11B1 RPS19 RBM47 SYNPO PPP1CB RPL41 PIK3R5 ZNHIT1 IRF2BP2 KRT10 TNFAIP3 GARRE1 SOX4 CDH11 PIK3C2A NBPF14 FABP4 GPR84 PTS CAP2 KLHL33 GSTO1 ATP6AP1 CFAP97 EREG RNF24 MACO1 DDX5 GSTM3 NKG7 RPL7 SARAF NRIP1 EXOC5 NDUFB4 LAMP1 ALDH1A1 PRRX1 IRAK3 CPVL ILF2 NDUFA3 METRNL VEGFA EIF2S2 CST7 RANBP1 MYCT1 CYRIA MFSD1 FAM114A1 TGFBI HINT2 APOL3 MIER1 PKD1 SLC16A1 TCEAL4 IL32 CHORDC1 AK6 ANKRD12 PPIH NAA38 IGFBP4 EIF4A2 NFIC MAP1LC3B TNIP1 DPT EMC4 JUNB COX7A2 MRAS EPDR1 ZFP36 MACF1 HYAL2 MPEG1 CEP126 HCK PSMB5 SELENOS LTBP4 ACTR2 LTBP1 VEZF1 NME1 COX7A1 CCN5 JADE1 KIF7 PNP PLEKHA4 C1R NOP10 SYNE1 NID1 MFAP5 GLA MNDA COL5A1 SH3BGRL CAV1 SESN3 ASPN PDGFRL GEM PCOLCE2 CD84 WASHC3 CCDC90B SSBP1 SULF2 SCP2 DPM3 SRP9 HLA-DQA1 EHD1 INHBA ABCA6 CD74 SPON1 ID2 FGF2 GPR183 FLT1 CTSZ SLC39A14 FBLN2 FGFR1 RPS16 MGST3 IGSF6 KCNMA1 COX17 TNFRSF1B PPA1 ICAM1 LEPROTL1 ANTXR1 DRAM2 GNG12 RAN USP12 SPP1 ANPEP RASSF8 NOTCH3 DNAJB14 ITGA6 LMO2 MAST4 DYNLRB1 UQCR10 RPL34 CXCL14 WSB1 SOCS5 CCN1 PRDX4 ECRG4 NXT1 TXNDC12 ZFP36L2 KPNB1 CXCL1 MSRB3 TC2N FAM204A ATP5PD HSPH1 CLEC5A SLCO2B1 DMXL2 ELMO1 PRXL2A RNASE1 GADD45A LCP1 BACH1 KIF5B ZC3H13 MECOM ZMYM2 NDUFS5 COL15A1 RAB34 TGOLN2 RPL26L1 CCRL2 AQP9 NINJ1 ELK3 SULF1 UBR5 ANXA2 IGFBP7 KLF10 CTTNBP2NL APEX1 VIM MRPL13 SDF2L1 DAD1 PODXL ESD C1orf54 CAV2 VCL TIGD2 STK10 SSR4 GPRIN3 JAM2 LGALS3BP PLA2G2A ACP5 SLC2A6 GNPDA1 SASH1 FRZB FLI1 PIM3 WTIP ATP1B3 PARP8 KDM6B SERTAD1 ROCK2 IFI44 DNAJB4 ARL4A EFNB2 LARP7 CTDSPL CEBPB NCOA7 RAMP3 ENAH SERPINB2 SLC16A10 PSMB6 PRR13 FEZ1 YWHAQ CLEC4E QSOX1 SYNGR2 PHPT1 GAA PPP1R12A SIGLEC1 AKR1C2 RPL21 EIF1 CCNI SCRG1 INPP5D AP3S1 HEG1 PTN NDUFC2 IFITM1 PRKD3 CWC27 NCOR2 PLAC9 NOSTRIN RUNX3 AEBP1 AHNAK PTPN1 IFIH1 TWSG1 BMERB1 P4HA2 SMIM3 CBX6 CD96 LSM5 PELI1 HEXA C9orf72 SPTLC2 RDX SYNPO2 RPS7 EIF1B SEC61G MT1M MAP1B INMT COX14 PMAIP1 PER1 PIK3AP1 IL7R DKC1 MRPL33 CLMN MAGED2 PPP1R10 CALD1 CDC42SE2 RBMS3 TNIP3 TMEM59 IL6ST GUK1 PDK4 HLA-DRB1 PALMD CTSD CTHRC1 RNF13 ANGPTL4 FTH1 NDUFA5 NDUFA12 MAP1A MAGI1 PLOD2 SORBS2 CHD7 HSBP1 GNS AKNA LAMB2 PDPN DHRS7 NTRK2 ARPC2 ADM GPRC5A TNKS2 MAPK13 AP1S2 NOP58 WWTR1 CFHR1 SPPL2A EMCN RAPGEF5 CD86 NES THAP2 GCLM INTS6 PDCD5 S100A10 PCSK5 PHIP COL6A2 OST4 UCP2 MANBA IRAK1 UAP1 TXN REL MSC CBY1 RNF141 DDX21 TRPS1 CLU ARL3 CAVIN1 MTLN C11orf96 CHURC1 LMCD1 SYNM SLC38A2 PHAX GNA15 SLC3A2 TNFAIP8 SRP14 MAP2K3 FAH LDLR ATP5MJ PEPD PSMD4 SAT1 MITF NDUFS4 SELENOF P2RX4 PLIN2 SCARF2 BORCS7 RPL36AL S100A16 ISCU MESD TPM3 S100A13 HIF1A SELP CALM2 CRISPLD2 YAP1 ANAPC11 ZMAT3 BTG3 PDE3A CD163 SERPINB1 RPL13 PWP1 NPPA PLRG1 PFN1 NOL7 SCD TMSB4X SERPINH1 ARIH2 PNRC1 SHANK3 FAM177B GPX3 KLF6 CLIC1 MFGE8 HSP90AB1 RNF130 CTSH CTSB PLK2 RHEB SYNE2 ANK2 BAG3 PDGFA TNFSF10 ASAP1 PAWR FUCA1 NCOA4 GZMB KCNMB1 ITM2A IL10 GSAP THEMIS2 TTN TM4SF1 CCDC80 DAAM1 FGF7 ALDH3A2 NEDD8 UTP11 CD9 SERBP1 MRPL41 PFDN5 NET1 ST3GAL6 CEMIP2 MYH9 ABCA9 S100A8 SSBP2 GOLM2 TPM2 TREM2 POSTN CISD2 CCT2 YWHAZ VWF MPHOSPH8 ANK3 IL18 CYP1B1 LAMA4 PABPC1 C2 CFI CIRSR SH2B3 COPS9 ATF2 CHCHD3 MATN2 THUMPD1 NRP1 TPD52L1 NFKB2 DEPP1 MCAM NENF POLR2J RAB7A RAPGEF2 HNRNPA2B1 ZBTB43 MRPL24 KLF4 PPIF MRPS14 BLVRB EHD2 LBH RILPL2 RPF1 DHX29 MS4A7 SEPTIN7 ISG15 GIMAP7 VBP1 SOAT1 FMO2 PIK3R1 NEXN LGALS8 EBNA1BP2 TGFBR2 HP1BP3 OAT CRISPLD1 PTPN12 NSRP1 LOXL1 SEC61B HSPA5 NBPF10 IER3 MYC SLIT2 OAF GBP2 PGRMC1 RPL31 NFIX ARL4C C5orf46 SWAP70 RIN3 HLA-E CDH19 MT2A MAML2 ITGA3 KIF13A MAOA SLC7A7 NFKBIZ PHKG2 RPS3 SSR3 SEMA3C MRPL20 LCP2 PAICS NANS MYO1D RPL32 LSM3 CPEB4 ARL1 PFDN2 BCAS4 LAMC1 ADAM9 ANGPT2 PLVAP CISD1 HLA-A CD300E PHACTR1 SEMA6A ADAP2 NDFIP1 CBX1 PLEKHG1 TCEAL2 CD69 FAM177A1 KRT7 STC1 WEE1 S100A6 RPL24 RPS27A COXFA4L3 PBX1 CKAP4 PKP4 RBM7 PFN2 SPTBN1 FBLN5 BOLA3 FKBP7 TNS1 SCARA3 ATP5F1E SMCHD1 CD82 TDP2 APOL1 RPL15 FCGR1A OASL MRPL51 CD3D CORO1C ADAMTS5 OMD PROS1 PITPNB LILRB2 CXCL8 METTL5 NEGR1 TCF4 HIGD1A PGD MS4A4A SEPHS2 IL1R1 WDR43 HSPE1 FRYL ASPH PDE4DIP COL1A1 TNFRSF11B IFRD1 TALDO1 HMGA1 MXD1 SMIM19 TET2 VAMP5 HLA-B VGLL3 ATP5MC1 TRIO SH3BGRL3 CSRNP1 SBDS HLA-DOA EPSTI1 SELE G0S2 COPS2 SSRP1 CD83 KLF3 TIMM13 F13A1 CREM DRAM1 MRPL22 RABGAP1 CCDC112 HTRA1 PTX3 SLBP INSR CD59 OPTN ATL3 SCN5A AKR1B1 COPS3 SPINT2 RNF6 COMMD6 AHR PRKCH ADD3 FAM107B CAVIN3 RPSA GLUL TTC1 NEU1 ITGB5 EML4 TNFAIP6 PITPNA CD3G RGS10 RAB2A COL21A1 NPL LIMCH1 SQOR MAP4 A2M SNRPG CBR1 ARL14EP EZR GPR132 BABAM2 SERPINA1 MFSD2A LAPTM5 GFPT2 HMG20A HNRNPR MRPL36 PTPRC KDSR C1QBP POU2F2 SMIM26 MARCKS FCER1G LIMA1 MAFB MRPS12 RUNX1 PRDX3 SVIL SFPQ SPEG ARF1 ONECUT3 CTSK FBLIM1 EPAS1 IFITM3 PCOLCE COMMD3 CYTL1 GNLY RAPGEF3 ZNF106 CXCL3 RRP15 GOLGA2 MFAP4 NRP2 GPX1 NABP1 PDLIM1 CAP1 POLR1F IL2RG LIFR PALLD TCN2 SAR1A ADCY3 CXCR6 EFNA1 MNAT1 VPS37A PPP3CA ZNF267 B4GALT5 SELENOM ITPR1 ATP5PO SFRP4 NFIB NDUFB10 NR2F2 MRPL55 YWHAH ACSL5 TSPYL2 B2M ETS2 TNFSF13B COPS6 MYO10 IL6 NNMT ADAM28 CEBPD CLMP PSMC3 TMEM130 PRKG1 IL6R SRPX CD36 RAMP1 ARL6IP1 CPED1 ACTB GNG5 CRYAB ADAM15 CCNK FOSL1 ID1 DPYSL2 POLR2I HLA-DPB1 MEF2C ATP5IF1 ATP6V1H HLA-DMB CYRIB GJA1 MYO1G EIF4E BCL11B DIPK2B ANKLE2 HLA-DQA2 SIPA1L1 CFL1 NDUFA1 IL1R2 AGT NCEH1 THBD ACTN1 COL1A2 CDK17 MRPL27 NFKB1 MAFF AOC3 YWHAG STEAP1 UBE2V2 MRPS10 CHCHD7 SRM MT1A SERPINB9 STAT4 AMD1 TOPORS DYNC1I2 CREBRF TSR2 SAMSN1 ITGAV CAPZA1 CIAO2A HLA-DPA1 APOLD1 SMARCA4 INSIG1 SPOCK1 APOC1 NLRP3 CXCL5 GRINA FNDC3B PYCARD MGP C1orf21 RSRC2 NFKBIA CXCL2 ATP5ME CFL2 TCEAL3 VMO1 ARHGEF12 PPCS APMAP THY1 MYH11 CLIC4 LPXN PLPP3 COL4A1 COPZ2 HES1 CTSC MYLIP KIF1C PLTP TMEM255B ID3 LAMP2 KCTD12 SPAG16 DERL1 SMAD7 RBPMS SDS DNTTIP2 H4C3 KCNAB2 TMEM176A CD53 IER2 ALOX5AP CAMSAP2 TAMALIN LAPTM4A IFNGR1 THYN1 AP1B1 NDUFA6 SLPI CCL18 CD300A DNAJA4 TGFBR3 CAVIN2 MTUS1 PRKDC DDR2 SGK1 GATA6 RAB10 LILRB4 NPM1 IL1B DNAJB6 TIMP2 PAIP1 EDF1 CFD VEGFB TGFB1I1 ANKRD36 CREG1 SFRP2 EMP1 LRRC32 RHOC TNFRSF10D RPS27L RBMS1 THBS1 FLNB DOT1L COL8A1 PDGFD NIBAN1 BST2 NR4A2 C2CD4B GMDS HSPA1A RSF1 IFNGR2 SEPTIN4 HNMT PCDH9 LAMTOR2 COMP NAMPT DENND4A SNX3 ABL1 MEDAG S1PR1 HAPSTR1 BLVRA SPTAN1 CCDC88A CFLAR SLC25A37 EPS8 RGS5 EVI2B PSAP PDE4B CNPY3 BTG2 PSME2 PDIA4 EGR1 MACROH2A1 ERRFI1 ATP6V0E1 MAPK6 BCLAF1 CLEC2D SLC6A6 RPS15A HERPUD1 NFAT5 PCF11 STK38L CD4 MRPS21 C7 PDGFRA IRF1 ABL2 SOX18 RPS14 OAZ1 HDGFL3 GNPNAT1 EMILIN2 TFEC ARID5B ALCAM KLHL6 VASP CCL2 DUSP6 GPX8 CD2 PXDN CDC42EP3 CCDC3 PRSS23 ZCRB1 ERG GIMAP4 PSTPIP2 CD52 MOCS2 CALM3 LIMS1 CDH13 CTNNAL1 TAB2 ABCA1 CD34 CTSL MSR1 CAMTA1 PJA2 FCGR2B LY86 PRUNE2 AOX1 TMEM47 RTN4 LDB2 SERF2 HAVCR2 FOSB ZNF503 EGFL7 AGAP3 ACSL3 PSMD12 VSIG4 COX6B1 CMIP PDE1A PRDX5 PDLIM3 MTFR1L WTAP CYCS TLNRD1 PLXDC2 CCT6A EP300 SERPINE2 ADAM8 EBF1 POLR2K ATP6V0B IQGAP2 KMO TOMM7 MEA1 TLN1 CXCL12 SNRPE DBI SELENBP1 RPLP1 GPC6 UACA CAB39L FNIP2 XBP1 DHX9 CALCRL NRIP3 PUM3 EEA1 TSPO HS3ST1 EDIL3 TMEM14C HGF LUZP1 PEDS1 CCDC12 BID SLIT3 LAP3 AIF1 CST3 RPL23A ARHGAP10 FOS VOPP1 EIF1AX RMDN3 UNC45A PRELP RASD1 SEC23A ABI1 RHOA PPP2R5C SNTB2 HSP90B1 ADCY4 SMARCC2 RALGAPA2 AKAP12 SERP1 MS4A6A SLC11A1 MICAL2 IFI44L LRPAP1 SMOX NUMB C1orf198 PRDX1 SGIP1 PLXNA2 MAP7D3 RAB32 ISLR TMA7 ZC3HAV1 FCGR3B UBE2D3 NDUFB3 SMOC2 NPC2 CYB5R3 ADGRF5 TNC KYNU SAP18 WDR31 HLA-DQB1 OLR1 CRTAP CHRDL1 COTL1 C1QC AMPD3 SMIM10 CD63 BNC2 WDR83OS CD14 PFKFB3 SUSD5 ACKR1 DNAJC10 PTMA EFEMP1 ZNF532 SUPT16H HEXB LHFPL2 MMP2 SNX2 PARK7 TRMT112 ARPC5 GPX4 LIPA PRNP ESAM BAZ1A LAMTOR5 GGT5 FMOD IER5 STOM TPP1 GNA13 ITGA5 GEMIN4 CNBP PLXNA1 OTUD1 MAP3K4 S100A9 CCL4L2 PLEKHB2 FOXO3 SLC39A8 GRB10 BZW1 SLC25A5 ARHGDIB JUN CLN8 ARHGAP21 RCAN2 STMN1 RNASEH2C PIK3IP1 ELF1 KANK2 ELL2 RGL1 ACSL1 PTPRE SMIM14 ARHGAP9 DUSP2 NCF2 ADH1B FBLN1 KIF1B NDUFB7 FBN1 CYBB NDUFB2 ERO1B ACTN4 OSR2 FLNA RHOJ TXNRD1 HMCN1 PCNA HLA-DRB5 ZCCHC24 CISD3 SCAMP2 TJP1 CD93 H3-5 LBR CSF2RA SERPINE1 CD248 EGLN1 AKR1A1 APP PTPRB ME2 VWA1 SKIL TPBG SELENON RARRES1 FLRT2 RPL12 RPL13A FNDC3A TPST1 VAMP8 UQCRB FYB1 SCARA5 SLMAP PPP2R2A GADD45B NDUFB8 SOD1 EEIG1 FHL1 NOP56 ABI3BP DOCK4 ZFHX3 NDUFA11 RRBP1 FGF1 UBB NDUFB1 SOCS2 ATP6AP2 GOLGA8B CNKSR3 SLC40A1 SIRPA ADAMTS2

Column: thnov12p0910s19.xlsx-Sheet1-Unnamed_2
Caption: Supplementary table 18  Click here for additional data file
Genes (37): SPP1 COL4A3 CCN1 COL12A1 FN1 ADAM12 TIMP1 COL6A2 APP TIMP2 COL8A1 MFGE8 IL6 THBS2 COL3A1 RARRES2 COL14A1 PDGFA F13A1 COL5A1 COL4A1 LAMA2 THBS1 LTBP1 PLA2G2A C3 CXCL12 GRN PDGFD JAG1 FBLN1 COL1A1 COL1A2 TNC COL18A1 PDAP1 PTGS2

Column: thnov12p0910s19.xlsx-Sheet1-Unnamed_4
Caption: Supplementary table 18  Click here for additional data file
Genes (19): NOTCH3 ITGB5 ITGA1 ITGA3 ITGA8 CMKLR1 ITGA7 IL6ST ITGA11 CD63 TNFRSF11B PDGFRB SDC2 CAV1 PDGFRA ITGB1 DDR2 CD46 SORT1

Column: thnov12p0910s16.xlsx-Sheet1-Supplementary_Data_Table_15_Population_liangds_affecting_biological_processes_of_SMCs_Transition
Caption: Supplementary table 15  Click here for additional data file
Genes (119): GSTP1 CCL3 IL1B HMGB1 FN1 CD58 GRN MMP2 THY1 SERPINE1 IL1RN CD55 SPP1 VEGFA A2M COL6A3 FBLN1 VCAM1 PTN IL1A EFNA1 MMP9 ADAM15 PSAP ANGPT2 CCL18 TNFSF10 FGF2 CCL3L3 LAMB2 PDGFA LAMC1 COL16A1 CCL4 CCL20 HAS2 CCL2 GZMB IL10 TIMP2 VWF GAS6 SLIT2 CD34 SEMA4D CCL7 BST2 AGT COL4A2 COL6A2 COL5A1 FBN1 COL5A2 MFAP5 TNFSF13B INHBA COL6A1 BGN VIM CXCL16 HGF CXCL1 LGALS9 APP VEGFB CCN1 DCN JAM2 MFAP2 ARF1 COL1A2 SORBS1 THBS2 COL1A1 CALR ANGPT1 TIMP3 APOE ANXA1 LCK COL3A1 COL8A1 S100A8 PLAT HSP90AA1 THBS1 TIMP1 PTPRC COL4A1 CD14 PLTP RPS19 NPPA COL18A1 CXCL5 CCN2 LAMB1 C3 COL14A1 PDGFD PLA2G2A LAMA2 VCAN TNF ICAM1 IL6 PTGS2 B2M SERPINA1 TNC NID1 PSEN1 S100A9 CXCL12 ADM CXCL8 PLAU CCL5 FBLN2

Column: thnov12p0910s16.xlsx-Sheet1-Unnamed_1; thnov12p0910s17.xlsx-Sheet1-Unnamed_1; thnov12p0910s15.xlsx-Sheet1-Unnamed_1
Caption: Supplementary table 15  Click here for additional data file
Genes (6): SMC1A TFPT SMC2 PMP2 TBXT QPCT

Column: thnov12p0910s17.xlsx-Sheet1-Supplementary_Data_Table_16_Population_liangds_affecting_biological_processes_of_SMCs_AD
Caption: Supplementary table 16  Click here for additional data file
Genes (152): CCL2 BST2 CCL18 CCN1 VCAM1 VASP AGT MFAP5 ENTPD1 NAMPT CD34 B2M GSTP1 CCL4 CXCL2 THBS1 LY86 SEMA6A EREG SERPING1 VEGFB FBLN2 CXCL3 CCL3 ANXA1 F13A1 TIMP1 COL8A1 LAMB2 INHBA IL1A JAM2 FBN1 LTBP1 COL18A1 IGFBP4 PLAT ADAM15 APOE SEMA4D SERPINE1 MFGE8 COL15A1 TIMP2 RARRES2 TIMP3 SPP1 CALR APOD PLAU CXCL8 CCL3L3 PTN LAMC1 SERPINE2 CCL20 ALOX5AP COL4A1 COL14A1 CCL5 SLIT2 TNC FBLN1 SEMA3C CSF1 FGF7 PDGFA SORBS1 PTPRC SERPINA1 EFNA1 COL4A2 GZMB CCL7 HAS2 IL10 ANGPT1 ANGPT2 ARF1 TNF TGM2 CCN2 CXCL12 IL1RN LAMA2 TNFSF10 VCAN ICAM1 IL18 FGF2 FGF1 PSAP C3 VIM COL5A1 BGN S100A8 PDGFD APP SLIT3 MMP9 HSP90AA1 ADM ALCAM S100A9 A2M HMGB1 COL1A2 CXCL1 NID1 COL16A1 COL1A1 PSEN1 MFAP2 AREG LCK VWF PLA2G2A CD14 LGALS9 CD6 DCN CXCL5 THBS2 RTN4 IL33 ADAM9 CXCL16 COL6A3 GLG1 GAS6 COL3A1 HGF IL6 IL1B COL5A2 COL6A2 CD55 PODXL MMP2 VEGFA COL6A1 THY1 NPPA PROS1 HBEGF PTGS2 TFPI PLTP LAMB1 CD58 FN1

Column: thnov12p0910s2.xlsx-Sheet1-Supplementary_Data_Table_1_Full_list_of_housekeeping_genes
Caption: Supplementary table 1  Click here for additional data file
Genes (103): EIF2B2 EIF2AK3 YARS1 HARS2 RARS2 AARS2 RPS6KB1 RPS5 RPL35A EIF3M EIF1 POLR3C POLR2G RPS6 FARSA EARS2 IARS2 RPL27 RPL26L1 POLR3K EIF3K EIF2B3 NARS1 WARS2 RARS1 EIF1B EIF3I RPS6KA3 RPL5 POLR2D EIF5B POLR3E POLR2F FARS2 RPL8 POLR1C EIF4A2 RPL10A RPL14 RPL36AL DARS1 POLR3GL NARS2 EIF4E2 EIF4A1 POLR2A EIF4G3 EIF3G ACTB POLR1D POLR2E POLR2L DARS2 EIF3B EIF5 EIF5AL1 RPL9 EIF4H EIF3H RPL35 EIF2A EIF4G2 EIF2AK4 POLR1E EIF4G1 POLR2J POLR2H EIF3A EIF3D POLR2B EIF6 POLR2I EIF2S2 EIF3C EIF3J EIF2B4 RPS6KB2 AARSD1 YARS2 FARSB CARS1 EIF4A3 EIF3F RPS13 AARS1 MARS2 KARS1 IARS1 POLR2K RPL11 RPL32 VARS2 EIF5A TARS1 CARS2 EIF2AK1 RPL30 EIF3L EIF1AD LARS2 RPL34 POLR2C HARS1
